Gene lists read by software from the paper's tables and supplementary files (Rummagene). Names were converted to human gene symbols, whatever the organism studied; row order is not kept.

Genes (6): SLC9A1, LGALS3BP, ABCG1, NHERF1, MAP4K2, SYNGR1
Column: 12933_2024_Article_2151.nxml-Table_3-Genes

Genes (34): ZNF250, TNS2, UFM1, FOXJ1, SYNGR1, ZNF710, ASPSCR1, BCAN, MYO5C, METTL8, DENND3, NRXN2, PFKFB3, SREBF1, PIK3R5, MAP4K2, SLC9A1, CPT1A, TXNIP, ABCG1, TRIO, PHGDH, AKAP1, CHLSN, LGALS3BP, ADCY7, FLAD1, NHERF1, PNPO, KLF16, POLN, SLC6A9, MAN2A2, TECPR1
Column: 12933_2024_2151_MOESM2_ESM.docx-0-Gene_name

Genes (5): NHERF1, SYNGR1, MAP4K2, LGALS3BP, ABCG1
Column: 12933_2024_2151_MOESM4_ESM.docx-0-Gene

Genes (17): SCUBE1, USP36, CYTH1, FDXR, SCARB1, UMODL1, ZNF521, PRRG4, GPR137, NRXN2, QSER1, SYNGR1, NAT9, SLC38A12, NHERF1, PDGFB, PYGM
Column: 12933_2024_2151_MOESM4_ESM.docx-0-Gene_1

Paper: PMC10865541
